Source: Rummagene, which extracts columns of genes from supplementary tables. Genes are given as human symbols even where the study used another organism, and not in the table's order.

Genes (7): GAPDH, IGFBP2, SERPINE1, TFRC, INPP4B, EPPK1, DUSP4
Column: pone.0294243.s002.docx-0-Proteins
Caption: GAPDH, TFRC, IGFBP2 and INPP4B. The detail differential protein analysis result was shown in **S1 Table**  Differential protein analysis between LUAD vs. LUSC.(DOCX)  Click here for additional data file

Genes (8): INPP4B, ACVRL1, TFRC, DPP4, FOXM1, GAPDH, NF2, IGFBP2
Column: pone.0294243.s003.docx-0-Proteins; pone.0294243.s004.docx-0-Proteins; pone.0294243.s004.docx-1-Proteins; pone.0294243.s004.docx-2-Proteins
Caption: LUSC tumor samples. Detailed information about the 10 selected protein abundances was summarized in **S2 Table**  Analysis of the 10 selected proteins between LUAD vs. LUSC.(DOCX)  Click here for additional data file

Genes (10): ACVRL1, TFRC, IGFBP2, INPP4B, FOXM1, NF2, ERRFI1, EIF4EBP1, DPP4, GAPDH
Column: pone.0294243.s004.docx-0-Genes; pone.0294243.s004.docx-2-Genes
Caption: Submitted filename: Response to Reviewers.docx  Click here for additional data file

Paper: PMC10703216
